Source: Rummagene, which extracts columns of genes from supplementary tables. Genes are given as human symbols even where the study used another organism, and not in the table's order.

Genes (6): ACAN, ALPL, COL2A1, FABP4, GAPDH, RUNX2
Column: cells-14-00082.nxml-Table_1-Gene_Name

Paper: PMC11763736
